Paper: PMC6878991 (part 2 of 3)
Gene lists read by software from the paper's tables and supplementary files (Rummagene). Names were converted to human gene symbols, whatever the organism studied; row order is not kept.

Column: NIHMS1543783-supplement-4.xlsx-Sheet1-Unnamed_1
Caption: approximately 1,600 proteins per experiment were quantified, for a total of 3,826 individual proteins (**Table S1**)
Genes (2275): AAAS, AAMP, AAR2, AASDH, AATF, ABCD2, ABCD3, ABCE1, ABCF1, ABCF2, ABCF3, ABR, ABT1, ACAA1, ACACA, ACACB, ACAD9, ACADM, ACAT1, ACLY, ACOT2, ACOT7, ACOT9, ACOX1, ACSL3, ACSL4, ACSL5, ACSS2, ACTA1, ACTB, ACTL8, ACTN1, ACTN4, ADAR, ADARB1, ADAT3, ADCK2, ADD1, ADH5, ADK, ADNP, ADNP2, ADRM1, AEBP2, AFAP1, AFF1, AFF2, AFF4, AGAP1, AGAP3, AGFG1, AGL, AGPS, AHCTF1, AHCY, AHDC1, AHSA1, AIFM1, AIMP1, AIMP2, AIP, AKAP8, AKAP9, AKT1, AKT2, ALDH18A1, ALDH2, ALDOA, ALDOC, ALG13, ALYREF, AMOT, AMZ2, ANAPC5, ANLN, ANXA1, ANXA11, ANXA2, ANXA3, ANXA4, ANXA5, ANXA6, ANXA7, ANXA8, AP1B1, AP1G1, AP1G2, AP1M1, AP1M2, AP2A1, AP2A2, AP2B1, AP2M1, AP3B1, AP3D1, AP3M1, AP3S1, APC2, APEH, APEX1, APEX2, API5, APLF, APOB, APTX, AQR, ARAP1, ARCN1, ARF1, ARF3, ARF4, ARF5, ARF6, ARID2, ARIH2, ARL1, ARL2, ARL3, ARMC5, ARMC6, ARMC8, ARMC9, ARNT, ARPC2, ARPC3, ARPC4, ARPC5, AS3MT, ASB3, ASB7, ASCC2, ASCC3, ASF1B, ASH1L, ASH2L, ASNS, ASPH, ASPM, ASXL2, ATAD1, ATAD2, ATAD5, ATE1, ATF1, ATF7IP, ATG4B, ATM, ATN1, ATP5MG, ATP5MK, ATP5PD, ATP5PO, ATP6V0A1, ATR, ATRIP, ATRX, ATXN10, ATXN2, AUNIP, AUP1, AURKA, AURKB, AVL9, B3GALT4, BAG1, BAG2, BAG3, BAG5, BAG6, BAHD1, BANF1, BANP, BAP1, BARD1, BASP1, BAZ1A, BAZ1B, BAZ2A, BBX, BCAP31, BCAR1, BCAS2, BCCIP, BCL3, BCL7A, BCL9L, BCOR, BEND3, BIRC6, BLM, BLMH, BLVRB, BMI1, BMS1, BNC2, BOLA2, BOP1, BPNT1, BPTF, BRAT1, BRCA1, BRCC3, BRD1, BRD2, BRD3, BRD4, BRD7, BRD8, BRF2, BRIP1, BRMS1, BROX, BRPF1, BRPF3, BRWD1, BTAF1, BTF3, BUB1, BUB3, BUD23, BUD31, BZW1, BZW2, C1D, C1QBP, C6orf58, C9orf78, CAB39, CALD1, CALM1, CALR, CAND1, CAND2, CAP1, CAPG, CAPZB, CARF, CARM1, CASP2, CASP7, CASP8, CASZ1, CAV1, CBR1, CBS, CBX1, CBX2, CBX3, CBX4, CBX5, CBX6, CBX8, CCAR1, CCAR2, CCDC59, CCDC6, CCDC88C, CCL26, CCN6, CCNA2, CCNB1, CCNC, CCND1, CCNE2, CCNH, CCNK, CCNL1, CCNL2, CCNT1, CCNT2, CCT6A, CCZ1B, CD151, CD44, CDC16, CDC20, CDC23, CDC27, CDC37, CDC40, CDC42, CDC45, CDC5L, CDC7, CDC73, CDCA2, CDCA4, CDCA5, CDCA7, CDK1, CDK12, CDK2, CDK3, CDK4, CDK5, CDK6, CDK7, CDK8, CDK9, CDKN2A, CDX2, CDYL, CDYL2, CEBPB, CEBPZ, CELF1, CENPB, CENPC, CENPE, CENPF, CENPH, CENPI, CENPL, CENPM, CENPN, CENPO, CENPQ, CENPT, CENPU, CENPV, CETN2, CFDP1, CGAS, CHAC2, CHAF1A, CHAF1B, CHD1, CHD1L, CHD2, CHD3, CHD4, CHD6, CHD7, CHD8, CHD9, CHEK1, CHEK2, CHERP, CHMP3, CHTF8, CHTOP, CHUK, CIAO1, CIC, CIP2A, CIRBP, CISD2, CKAP4, CKAP5, CLIC1, CLIC4, CLP1, CLPX, CLSPN, CLU, CMBL, CMC1, CMC2, CMTR1, CMTR2, CNDP2, CNN2, CNN3, CNNM2, CNOT1, CNOT9, COASY, COBL, COG3, COG5, COIL, COPA, COPB1, COPB2, COPE, COPG1, COPG2, COPS4, COPS5, COPS6, COPS7A, COPS7B, COPS8, COPZ1, CORO7, COTL1, COX5A, COX5B, COX6C, COX7C, CPNE1, CPNE2, CPNE3, CPNE7, CPNE8, CPSF1, CPSF2, CPSF3, CPSF4, CPSF6, CPSF7, CPT1A, CRADD, CREB1, CRIP1, CRK, CRKL, CRTC3, CSDE1, CSE1L, CSK, CSN2, CSN3, CSNK2B, CSRP1, CSTF1, CSTF2, CSTF3, CTBP1, CTBP2, CTC1, CTCF, CTDP1, CTH, CTR9, CTSV, CTU2, CUL1, CUL2, CUL3, CUL4A, CUL4B, CUL5, CUL9, CUTC, CUX1, CWC15, CWC22, CWC25, CWC27, CWF19L1, CXXC1, CXXC5, CYB5B, CYCS, DACH1, DAD1, DAXX, DBF4, DBNL, DBR1, DCAF1, DCAF4, DCAF5, DCAF7, DCK, DCPH1, DCPS, DCTD, DCTN1, DCTN2, DCTN3, DCTN4, DCUN1D1, DCUN1D5, DCXR, DDB1, DDB2, DDHD1, DDI2, DDOST, DDX1, DDX10, DDX11, DDX17, DDX18, DDX20, DDX21, DDX23, DDX24, DDX27, DDX31, DDX3X, DDX41, DDX42, DDX46, DDX47, DDX49, DDX5, DDX50, DDX51, DDX52, DDX54, DDX55, DDX56, DDX59, DDX6, DECR1, DECR2, DEK, DERA, DFFA, DFFB, DGCR8, DGKD, DHCR7, DHFR, DHRS4, DHX15, DHX16, DHX29, DHX30, DHX33, DHX34, DHX35, DHX36, DHX37, DHX38, DHX40, DHX8, DHX9, DIDO1, DIS3, DKC1, DLD, DLG5, DLX2, DMAP1, DMD, DNA2, DNM1L, DNM2, DNMBP, DNMT1, DOCK5, DOCK7, DOK6, DPH1, DPH5, DPM1, DPP9, DR1, DRG1, DRG2, DSCC1, DSG2, DSN1, DTD1, DTL, DTWD1, DUS1L, DUS2, DUS3L, DUT, DYSF, E2F6, E2F8, EBNA1BP2, EBP, ECD, ECH1, ECI1, ECI2, ECPAS, ECT2, EDC4, EDF1, EEA1, EED, EEF1A1, EEF1B2, EEF1D, EEF1G, EEF2, EEFSEC, EFHD2, EGFR, EGR1, EHD1, EHD2, EHD4, EHMT1, EHMT2, EIF1B, EIF2A, EIF3A, EIF3B, EIF3C, EIF3D, EIF3E, EIF3F, EIF3G, EIF3H, EIF3I, EIF3J, EIF3K, EIF3L, EIF3M, ELAVL1, ELF1, ELF2, ELL, ELOA, ELOB, ELOC, ELP1, ELP2, ELP3, EMC1, EMD, EME1, EMG1, EMSY, ENAH, ENC1, ENY2, EP300, EP400, EPC2, EPHA2, EPHB1, EPPK1, EPS15, EPS8, ERAL1, ERCC1, ERCC2, ERCC3, ERCC4, ERCC6, ERH, ERI1, ERP29, ESCO2, ESF1, ESRP1, ESRRA, ESS2, ESYT1, ESYT2, ETAA1, ETFA, ETHE1, EWSR1, EXO1, EXOC4, EXOC5, EYA3, EYA4, EZH2, FABP5, FADD, FAF1, FAF2, FAM3C, FAN1, FANCA, FANCB, FANCC, FANCE, FANCG, FANCI, FANCL, FANCM, FAS, FBH1, FBXL6, FBXO11, FBXO21, FBXO22, FBXO3, FBXO7, FDPS, FEN1, FER, FGF2, FHL1, FHL2, FKBP3, FKBP4, FKBP5, FLII, FLNA, FLNB, FLNC, FLOT1, FLOT2, FN1, FNBP4, FNTB, FOXC1, FOXJ3, FOXK1, FOXK2, FOXP1, FOXP4, FRG1, FSCN1, FSIP2, FTO, FUBP1, FUBP3, FUS, FXR1, FYTTD1, G3BP1, G3BP2, G6PD, GABPA, GAK, GALE, GALK1, GALK2, GAN, GANAB, GAR1, GBF1, GCC2, GCFC2, GCN1, GFM1, GFPT1, GID8, GINS3, GINS4, GIPC1, GIT1, GLE1, GLMN, GLOD4, GLRX3, GLTP, GLYR1, GMEB1, GMEB2, GMFB, GMPPB, GNA11, GNAI2, GNAI3, GNAS, GNE, GNL1, GNL3, GNL3L, GNPNAT1, GOPC, GPD2, GPHN, GPKOW, GPS2, GPX4, GRB10, GRB2, GRB7, GRHL2, GRHPR, GRIK3, GRIK5, GRSF1, GRWD1, GSDMA, GSK3A, GSK3B, GSPT2, GSTM3, GSTO1, GSTP1, GTF2B, GTF2I, GTPBP4, GTSE1, GTSF1, GYS1, GZF1, H1-0, H1-10, H2AC25, H2AX, H2AZ1, HACD3, HADHA, HADHB, HAT1, HBD, HBZ, HCFC1, HCFC2, HDAC1, HDAC2, HDAC3, HDGF, HDHD5, HELLS, HERC4, HGS, HIC2, HINT1, HIRA, HJURP, HK1, HK2, HLTF, HM13, HMCES, HMGA1, HMGA2, HMGB1, HMGB2, HMGB3, HMGN1, HMGN2, HMGN3, HMGN4, HMGN5, HMOX2, HNRNPC, HNRNPD, HNRNPF, HNRNPK, HNRNPL, HNRNPM, HNRNPR, HNRNPU, HOOK3, HPF1, HPRT1, HSD17B10, HSF1, HSF2, HSPA9, HSPB1, HSPB8, HTR5A, HUS1, HUWE1, HYOU1, ID1, IDE, IDH3A, IDI1, IFRD2, IFT27, IGBP1, IGF2R, IKBIP, IKBKB, IKZF5, IL3RA, ILF2, ILF3, ILK, ILKAP, IMP3, IMP4, INF2, INO80, INTS10, INTS11, INTS12, INTS5, INTS7, INTS8, INTS9, IPO11, IPO13, IPO4, IPO5, IPO7, IPO8, IPO9, IRS4, ISG15, ISOC1, ISY1, ISYNA1, ITCH, ITGAM, ITLN2, ITPA, ITPR1, ITPR3, ITPRID2, IWS1, JADE1, JADE2, JADE3, JMJD6, JUNB, JUND, KANK2, KAT2A, KAT5, KAT6A, KAT6B, KAT7, KAT8, KCTD5, KDM1A, KDM1B, KDM2A, KDM2B, KDM3A, KDM3B, KDM4A, KDM4B, KDM4D, KDM4E, KDM5A, KDM5B, KDM5C, KDM8, KEAP1, KHDC4, KHSRP, KIF11, KIF22, KIF23, KIF2A, KIF2C, KIF3A, KIF4A, KIF5A, KIF5B, KIFAP3, KIFBP, KIFC1, KIFC3, KIN, KLC1, KLC2, KLC4, KLF16, KLF9, KLHL7, KMT2A, KMT2B, KNL1, KPLCE, KPNB1, KRI1, KRIT1, KRR1, KTN1, KYNU, LAD1, LARP1, LARP4, LARP7, LAS1L, LASP1, LBR, LCMT2, LCOR, LDB1, LDHA, LDHB, LEMD2, LEMD3, LENG8, LEO1, LIMA1, LIN54, LIN9, LLPH, LMAN1, LMNA, LMNB1, LMNB2, LMO7, LRBA, LRIF1, LRP1, LRWD1, LSG1, LSM1, LSM4, LSM6, LSM8, LSR, LTN1, LTV1, LUC7L, LUZP1, LYAR, MACF1, MAEA, MAFF, MAFG, MAFK, MAGOHB, MAK16, MAP1B, MAP1S, MAP2, MAP4, MAP7, MASTL, MAT2B, MATR3, MAU2, MAX, MAZ, MBD1, MBD2, MBD3, MBD4, MBNL1, MBOAT7, MCCC1, MCCC2, MCM10, MCM2, MCM3, MCM3AP, MCM4, MCM5, MCM6, MCM7, MCM8, MCM9, MCMBP, MCRS1, MCTS1, MDC1, MDN1, MEAF6, MECOM, MECP2, MED1, MED12, MED13, MED14, MED15, MED16, MED17, MED18, MED19, MED20, MED23, MED24, MED27, MED31, MED4, MED8, MEIS2, MEMO1, MEN1, MEPCE, MFAP1, MGST3, MIER1, MIER3, MIF, MINK1, MIPEP, MIS12, MISP, MITF, MKLN1, MLF2, MLH1, MLKL, MMP14, MMS19, MNX1, MOB1B, MOCS3, MOGS, MON2, MORC2, MORC3, MOV10, MPHOSPH10, MRE11, MRGBP, MRI1, MRNIP, MROH1, MRTO4, MSH2, MSH3, MSH6, MSI2, MSL1, MSL2, MSTO1, MT-CO2, MTA1, MTA2, MTA3, MTAP, MTBP, MTCH2, MTDH, MTF2, MTOR, MTPAP, MTPN, MTREX, MTX1, MTX2, MTX3, MUS81, MUTYH, MVP, MYADM, MYC, MYG1, MYH10, MYH14, MYH6, MYH9, MYL6, MYL6B, MYLK, MYO1B, MYO1C, MYO1D, MYO1E, MYO6, MYO9B, MYOF, MYPN, MYSM1, NAA10, NAA15, NAA25, NAA35, NAA50, NAB1, NAB2, NACA, NACC1, NACC2, NAGK, NAMPT, NARF, NASP, NAT10, NBAS, NBN, NCBP1, NCBP2, NCBP3, NCDN, NCEH1, NCLN, NCOA2, NCOA3, NCOA5, NCOR1, NCOR2, NDC1, NDC80, NDEL1, NDRG1, NEDD8, NEFM, NEIL2, NEK7, NEK9, NELFA, NELFB, NELFE, NEMF, NF1, NFAT5, NFIA, NFIC, NFIL3, NFIX, NFKB1, NFKB2, NFRKB, NFYC, NGDN, NHP2, NIN, NIP7, NIPBL, NIT1, NIT2, NKRF, NKTR, NLE1, NLRP2, NMD3, NME1, NME2, NME7, NMT1, NNMT, NOA1, NOB1, NOC2L, NOC3L, NOC4L, NOL10, NOL11, NOL6, NOL7, NOL8, NOL9, NOLC1, NOM1, NONO, NOP10, NOP14, NOP16, NOP2, NOP53, NOP56, NOP58, NOP9, NOS1AP, NOSIP, NPLOC4, NPM1, NPM3, NQO1, NR1D1, NR2C2, NR2F6, NR3C1, NR4A1, NRDC, NRDE2, NRF1, NSA2, NSD1, NSD2, NSD3, NSDHL, NSF, NSL1, NSMCE3, NSMCE4A, NSRP1, NSUN2, NSUN5, NTPCR, NUB1, NUBP2, NUCKS1, NUDC, NUDT16L1, NUDT21, NUDT5, NUF2, NUFIP2, NUMA1, NUP35, NUP37, NUP43, NUP50, NUP54, NUP58, NUP62, NUP85, NUP88, NUP93, NUP98, NUSAP1, NVL, NXF1, NXN, OARD1, OAS3, OAT, OGA, OGFR, OGT, OLA1, OPA1, OPTN, ORC1, ORC2, ORC3, ORC4, ORC5, ORC6, OSBP, OSGEP, OSTF1, OTUB1, OTUD5, OTX1, OXSR1, P3H4, P4HB, PA2G4, PAAF1, PABPC1, PABPC4, PABPN1, PACS1, PAF1, PAFAH1B1, PAK2, PAK3, PALD1, PALLD, PANK1, PANK4, PARG, PARK7, PARN, PARP1, PARP12, PARP2, PARP4, PARVA, PATZ1, PAWR, PAXX, PBK, PBRM1, PBX2, PCBP1, PCBP2, PCCA, PCCB, PCF11, PCGF1, PCGF2, PCID2, PCIF1, PCLAF, PCM1, PCNA, PCNP, PDCD11, PDCD4, PDCD6, PDCL3, PDE12, PDE8B, PDIA3, PDIA4, PDIA6, PDP1, PDPR, PDS5A, PDS5B, PDXK, PEBP1, PEF1, PELO, PELP1, PFDN2, PFDN5, PFDN6, PGAM1, PGAM5, PGK1, PGM1, PGM2, PGM3, PGP, PHAX, PHB1, PHB2, PHC1, PHC2, PHC3, PHF1, PHF10, PHF14, PHF2, PHF20, PHF3, PHF5A, PHF6, PHF8, PHGDH, PHIP, PHRF1, PIAS1, PIAS2, PIAS3, PIAS4, PIGR, PIGS, PIN1, PIN4, PINX1, PIR, PKN1, PKN2, PKP3, PKP4, PLCB3, PLEC, PLEK2, PLIN3, PLK1, PLOD3, PLRG1, PLVAP, PMF1, PML, PMM2, PMPCB, PMS1, PMS2, PMVK, PNISR, PNKP, PNO1, PNPT1, POF1B, POGZ, POLDIP3, POLH, POLK, POLR1C, POLR1E, POLR1F, POLR1G, POLR2A, POLR2B, POLR2C, POLR2D, POLR2G, POLR2L, POLR3A, POLR3B, POLR3C, POLR3D, POLR3E, POLR3F, POMP, POP1, POP4, POP5, POP7, POTEE, PPCS, PPIA, PPIB, PPID, PPIE, PPIG, PPIH, PPIL1, PPIL2, PPIL3, PPIL4, PPIP5K2, PPM1A, PPM1B, PPM1D, PPM1G, PPME1, PPP1CA, PPP1R12A, PPP1R13L, PPP1R3A, PPP2R1A, PPP4C, PPP4R2, PPP5C, PPP6R3, PPWD1, PQBP1, PRAME, PRC1, PRCC, PRDX1, PRDX2, PRDX3, PRDX4, PRDX5, PRDX6, PREX2, PRKDC, PRMT1, PRORP, PRPF18, PRPF19, PRPF3, PRPF31, PRPS1, PRPS1L1, PRPS2, PRR12, PRRX1, PSIP1, PSMA8, PSMC3IP, PSMD1, PSMD2, PSMD3, PSMD4, PSMD5, PSMD6, PSMD7, PSMD8, PSMD9, PSME1, PSME2, PSME3, PSME4, PSMG1, PSMG2, PSMG3, PSPC1, PTBP1, PTBP2, PTBP3, PTCD3, PTEN, PTGES, PTGES2, PTGR1, PTH2, PTK2, PTOV1, PTPA, PTPN2, PTPRF, PUF60, PUM1, PUM3, PUS3, PUS7, PUS7L, PWP1, PWP2, PYCR2, PYGB, PYGL, QDPR, QKI, QSER1, RAB10, RAB14, RAB18, RAB1A, RAB1B, RAB3D, RAB5B, RAB5C, RAB6A, RAB7A, RAB8A, RAC1, RAC2, RACK1, RAD1, RAD17, RAD18, RAD21, RAD50, RAD51, RAD54L2, RAD9A, RADX, RAI1, RAI14, RALA, RALY, RAN, RANGRF, RAP1B, RASA1, RB1, RBBP4, RBBP5, RBBP6, RBBP7, RBBP8, RBL1, RBM10, RBM12, RBM14, RBM15, RBM17, RBM19, RBM22, RBM23, RBM25, RBM26, RBM27, RBM28, RBM3, RBM33, RBM34, RBM39, RBM4, RBM42, RBM45, RBM47, RBM5, RBM6, RBM7, RBM8A, RBMX, RBMX2, RBP2, RBPJ, RBX1, RCC1, RCC2, RCL1, RCOR1, RCOR2, RCOR3, RDH10, RDH11, RDH14, RECQL4, RECQL5, REPS1, REST, REV3L, REXO1, REXO4, RFC1, RFC2, RFC3, RFC4, RFC5, RFWD3, RFX1, RFX3, RFX5, RFXAP, RGPD8, RGS10, RGS11, RGS3, RHEB, RHOA, RHOC, RIC8A, RIF1, RIN1, RING1, RIOX1, RIOX2, RLF, RLIM, RMC1, RMI1, RMP64, RNF20, RNF4, RNF40, RNPS1, RO60, ROCK1, ROCK2, RPA1, RPA2, RPAP3, RPE, RPF1, RPF2, RPIA, RPL14, RPN1, RPN2, RPP14, RPP21, RPP25, RPP30, RPP38, RPP40, RPRD2, RPS19BP1, RRBP1, RREB1, RRM1, RRN3, RRP1, RRP12, RRP15, RRP1B, RRP36, RRP7A, RRP8, RRS1, RSBN1, RSF1, RSL24D1, RSRC2, RSU1, RTCA, RTCB, RTEL1, RTF1, RTF2, RTRAF, RTTN, RUFY1, RUNX1, RUNX3, RXRB, S100A6, S100P, SAAL1, SACM1L, SAE1, SAFB, SAFB2, SAMD1, SAMD9, SAMM50, SAP18, SAP30, SAR1A, SARM1, SARNP, SART3, SATB1, SATB2, SBDS, SBNO1, SCAF8, SCAI, SCFD1, SCML2, SCNM1, SCO2, SCP2, SCRIB, SCRN1, SCYL1, SDE2, SDHA, SDHB, SDSL, SEC13, SEC63, SELENOH, SENP1, SENP3, SENP6, SENP7, SEPHS2, SERPINE1, SET, SETD2, SETX, SF3A1, SF3A2, SF3A3, SF3B1, SF3B2, SF3B3, SF3B4, SF3B5, SF3B6, SFPQ, SFR1, SGO1, SGPL1, SGPP1, SGTA, SHOC2, SHPK, SHPRH, SIMC1, SIN3A, SIN3B, SIX1, SIX2, SIX3, SIX4, SKI, SKIC3, SKIC8, SKIL, SKP1, SKP2, SLBP, SLC25A10, SLF1, SLF2, SLFN5, SLIRP, SLK, SLTM, SLX4, SMAD2, SMAD4, SMAD9, SMARCB1, SMC1A, SMC1B, SMC2, SMC3, SMC4, SMC5, SMC6, SMNDC1, SMTN, SMU1, SMYD5, SNAP91, SND1, SNIP1, SNRPA, SNRPD1, SNRPD2, SNRPD3, SNTB2, SNW1, SNX1, SNX12, SNX17, SNX2, SNX27, SNX3, SON, SP100, SP110, SP2, SP3, SPAG1, SPAG7, SPAG9, SPART, SPAST, SPC24, SPCS2, SPCS3, SPDEF, SPECC1, SPEN, SPIN1, SPRTN, SPTBN1, SPTLC2, SRA1, SRBD1, SRC, SRCAP, SREK1, SRF, SRP14, SRP19, SRP54, SRP68, SRP72, SRPK1, SRPK2, SRPRA, SRPRB, SRR, SRRM1, SRRM2, SRRT, SRSF1, SRSF2, SRSF3, SRSF4, SRSF5, SRSF6, SRSF7, SRSF8, SRSF9, SSBP1, SSH3, SSRP1, SSU72, SSX2, STAG1, STAG2, STAT1, STAT3, STAT6, STAU1, STIP1, STK24, STK39, STMN1, STRAP, STRBP, STRN, STRN4, STT3A, STT3B, STUB1, SUDS3, SUGP1, SUGP2, SUMO1, SUMO2, SUMO3, SUN1, SUN2, SUPT4H1, SUPT5H, SUPT6H, SUPV3L1, SURF2, SURF4, SURF6, SUZ12, SVIL, SYK, SYMPK, SYNC, SYNE1, SYNE2, TAB1, TAB2, TADA1, TAF15, TAF1A, TAF2, TAF4, TAF4B, TAF5, TAF5L, TAF6, TAF6L, TAF9, TASOR, TASP1, TBCA, TBCB, TBCD, TBCE, TBK1, TBL2, TBL3, TBP, TBPL1, TBPL2, TBX1, TCAF1, TCEA1, TCF12, TCF20, TCF25, TEAD1, TECR, TELO2, TENT4B, TERF1, TERF2, TES, TEX10, TEX30, TFAM, TFAP4, TFCP2, TFRC, TGIF1, TGM1, TGM2, TGS1, THADA, THAP4, THOC1, THOC2, THOC3, THOC5, THOC6, THOP1, THYN1, TIA1, TIAL1, TICRR, TIGAR, TIGD2, TIMM44, TIMM50, TIPIN, TIPRL, TJP2, TKFC, TKT, TLE1, TLE3, TLE4, TLK1, TLK2, TLN1, TLN2, TLX3, TMA16, TMA7, TMOD3, TMX1, TMX2, TNIK, TNPO1, TNPO2, TNPO3, TOE1, TOMM34, TOMM40, TOMM7, TONSL, TOP1, TOP2A, TOP2B, TOP3A, TOX4, TP53, TP53RK, TPD52L2, TPM2, TPM3, TPM4, TPMT, TPR, TPRKB, TPT1, TPX2, TRA2A, TRA2B, TRAIP, TRAP1, TRAPPC14, TRIM24, TRIM28, TRIM6, TRIO, TRIOBP, TRIP10, TRIP12, TRIP6, TRIR, TRIT1, TRMT1, TRMT1L, TRMT5, TRMT61A, TRNT1, TRRAP, TRUB1, TSEN2, TSEN34, TSFM, TSN, TSNAX, TSR1, TSR3, TSSC4, TTC1, TTC27, TTC38, TTC4, TTC9C, TTF1, TTI1, TTI2, TTK, TUFM, TWF1, TWF2, TWNK, TXLNA, TXLNG, TXNL1, TXNRD1, U2AF1, U2AF2, U2SURP, UACA, UAP1, UBA1, UBA3, UBA6, UBAP2, UBC, UBE2A, UBE2C, UBE2H, UBE2I, UBE2K, UBE2M, UBE2N, UBE2O, UBE2S, UBE2T, UBE2Z, UBE3A, UBE3C, UBE4A, UBE4B, UBFD1, UBL4A, UBL5, UBN1, UBN2, UBOX5, UBP1, UBQLN2, UBR1, UBR2, UBR3, UBR4, UBR5, UBR7, UBTF, UBXN1, UBXN4, UBXN7, UCHL1, UCHL5, UCK2, UCKL1, UEVLD, UFC1, UFD1, UFL1, UFM1, UFSP2, UGDH, UHRF1, UHRF2, UIMC1, UMPS, UNG, UPF1, UPF2, UPP1, UQCR10, UQCRC1, UQCRC2, UQCRQ, URB2, URGCP, USF2, USO1, USP9X, UTP11, UTP15, UTP18, UTP20, UTP23, UTP25, UTP3, UTP4, UTP6, UVSSA, VAPA, VAPB, VASP, VAT1, VAV2, VBP1, VDAC1, VDAC2, VDAC3, VEZF1, VPS18, VPS25, VPS28, VPS29, VPS35, VPS36, VPS45, VPS4A, VPS4B, VPS50, VPS51, VPS72, VRK1, VRK2, VRK3, VTA1, VWA8, WAC, WAPL, WBP11, WBP2, WBP4, WDHD1, WDR1, WDR11, WDR12, WDR13, WDR18, WDR26, WDR3, WDR33, WDR36, WDR4, WDR43, WDR46, WDR48, WDR5, WDR55, WDR7, WDR70, WDR74, WDR75, WDR76, WDR77, WDR82, WDR87, WDR89, WEE1, WIZ, WNK1, WRN, XAB2, XIRP1, XPC, XPO1, XPO4, XPO5, XPO6, XPO7, XPOT, XRCC1, XRCC2, XRCC3, XRCC4, XRCC5, XRCC6, XRN1, XRN2, YAP1, YLPM1, YRDC, ZBED1, ZBED5, ZBTB5, ZBTB9, ZC3H3, ZC3H4, ZC3H8, ZC3HC1, ZCRB1, ZEB1, ZEB2, ZFP30, ZFP62, ZFP91, ZFPL1, ZFR, ZFTRAF1, ZGPAT, ZHX1, ZHX2, ZIC2, ZIC5, ZMAT2, ZMIZ1, ZMIZ2, ZMYM1, ZMYM2, ZMYM3, ZMYM4, ZMYM5, ZMYM6, ZNF146, ZNF16, ZNF22, ZNF24, ZNF28, ZNF3, ZNF32, ZNF35, ZNF48, ZNF57, ZNF7, ZNF79, ZNF8, ZNF92, ZNFX1, ZNG1F, ZPR1, ZW10, ZYX, ZZZ3

Column: NIHMS1543783-supplement-2.xlsx-A_-_350_Screen_Hits-Unnamed_2
Caption: or toxicity in at least one of the screened conditions (Figures 3 and 4; **Table S9A**)
Genes (350): AAMP, ACP1, ACSS2, AHCY, AIP, AK1, ANLN, ANP32B, APEX2, AQR, ATAD5, ATP6V1C1, ATR, ATRIP, BAZ1B, BBX, BLM, BOLA2, BRAT1, BRD3, BRD4, BRIP1, BTAF1, C5orf24, CBX2, CCNA2, CDC45, CDC5L, CDC7, CDC73, CDK1, CDK11B, CDK2, CDK5, CDK6, CDK7, CDK9, CDYL, CFDP1, CGGBP1, CHAF1A, CHAF1B, CHAMP1, CHD1, CHD1L, CHD4, CHD8, CHTF18, CIAPIN1, CLIC4, CLSPN, COPE, COPS2, COPS4, COPS5, COPS6, CSE1L, CSNK2A1, CTNNBL1, CTR9, CUL1, CUL2, CUL3, CUL4A, CUX1, CWC22, DCAF1, DCUN1D5, DDB1, DDHD1, DDX23, DDX41, DDX42, DHX15, DHX16, DHX38, DIS3, DMAP1, DNAJA2, DNAJB1, DNAJB6, DNAJC9, DNMT1, DTL, DTYMK, DUSP23, ECT2, EEFSEC, EIF4A3, EIF5A, ELAC2, ERCC1, ERCC3, ERCC6, ESCO2, EXOSC2, EXOSC4, EXOSC9, FAM111A, FAM50A, FANCA, FANCG, FBXO22, FIGNL1, FOXP1, GALK1, GCFC2, GINS1, GINS2, GINS3, GINS4, GLO1, GMPS, GPKOW, GPS1, GTF2B, GTF2E2, GTF2F1, GTF2F2, GTF2I, GTF3C1, GTF3C3, GTF3C5, HCFC1, HDAC2, HDGFL2, HIRA, HIRIP3, HMG20A, HSPA4, IK, INTS4, INTS7, INTS9, IRF2BP1, IWS1, KCTD15, KIN, KLF16, LIG1, LIG3, LIN54, MAP2K3, MASTL, MAT2A, MAU2, MAZ, MBD3, MCM10, MCM2, MCM3, MCM4, MCM5, MCM6, MCM7, MCM9, MDN1, MED1, MED15, MED20, MED23, METTL3, MLH1, MMS22L, MOB1B, MORC2, MSH2, MSL2, MTA1, MTA2, MTBP, MTREX, MUTYH, NACC1, NAMPT, NASP, NCAPG2, NELFA, NFATC2IP, NFIC, NQO1, NR2F1, NSL1, NSMCE2, NSMCE4A, NUDT5, ONECUT3, ORC2, ORC6, OTUB1, PAF1, PAPOLA, PAPSS2, PARP2, PAXBP1, PCBP1, PCNA, PDS5A, PGK1, PGP, PHC2, PIAS1, PIAS3, PIAS4, PLAA, PMM2, PNKP, POLA1, POLA2, POLB, POLD1, POLD2, POLD3, POLE, POLE2, POLR3B, PPA1, PPIH, PPIL2, PPIL4, PPP1R10, PPP1R8, PRIM1, PRIM2, PRKDC, PRMT1, PRPF4, PRPF6, PSMA5, PSMC3, PSMC4, PSME3IP1, RACGAP1, RAD21, RAD50, RAD9A, RB1, RBBP4, RBBP8, RBM12, RBM27, RBM4, RFC1, RFC3, RFC4, RFC5, RFWD3, RNASEH2A, RNASEH2B, RNASEH2C, RNF168, RNF2, RNF20, RNF40, RNGTT, RNH1, RPA1, RPA2, RPA3, RREB1, RSF1, RTF1, RUVBL2, S100A11, SAMHD1, SART1, SCAF8, SEPHS1, SF3A1, SF3B2, SIMC1, SIX2, SIX4, SKP1, SLF1, SLFN5, SLX4, SMARCAL1, SMC1A, SMC2, SMC3, SMC4, SMC5, SMC6, SMTN, SMU1, SNAPC4, SNRNP200, SPDL1, SRBD1, SRM, SRRT, SSB, SSRP1, STAT1, SUMO2, SUPT16H, SUPT5H, SUPT6H, SYMPK, TALDO1, TBP, TCEA1, TCF20, TFAP4, THOC2, THOC6, TIMELESS, TKT, TLK2, TONSL, TOP3A, TOPBP1, TP53, TRAIP, TRIM28, TRRAP, TSEN34, TXN, TXNDC17, U2SURP, UBA1, UBE2I, UBE2M, UBN2, UGDH, UHRF1, USP24, USP34, USP39, USP5, USP7, VBP1, VCP, WDHD1, WDR48, WDR70, WIZ, XRCC5, YY1, ZC3H11A, ZC3H4, ZNF148, ZNF207, ZNF280B, ZNF35, ZNF384, ZNF629, ZNF644, ZNF721

Column: NIHMS1543783-supplement-2.xlsx-B_-_77_Gene_Ontology-Unnamed_2
Caption: or toxicity in at least one of the screened conditions (Figures 3 and 4; **Table S9A**)
Genes (76): ALKBH2, APTX, ASF1B, ATM, BPTF, CACYBP, CASP2, CBX3, CHEK2, CUL4B, CUL5, DCLRE1A, DSCC1, DUT, EHMT2, ERCC2, ERCC4, EXO1, EYA3, EYA4, FANCD2, FANCI, FEN1, GATAD2B, HAT1, HDAC1, INTS3, KAT2A, KDM1A, MCM8, MCMBP, MRE11, MSH3, MSH6, NACC2, NBN, NSMCE3, ORC3, ORC4, ORC5, PARP1, PCLAF, PML, RAD18, RBBP7, RBM17, RECQL, RECQL5, RFC2, RTF2, SATB1, SDE2, SET, SIN3A, SLF2, SMARCA1, SMARCA5, SMARCAD1, SPRTN, TDP1, TFIP11, TLK1, TOP2A, TP53BP1, UBE2T, UBE2V1, UBR5, UNG, USP1, USP37, WAPL, WRNIP1, XRCC1, XRCC3, XRCC6, ZRANB3

Column: NIHMS1543783-supplement-2.xlsx-C_-_45_In_Other_Datasets-Unnamed_2
Caption: or toxicity in at least one of the screened conditions (Figures 3 and 4; **Table S9A**)
Genes (45): AASDHPPT, ARID3B, ATXN10, BUD31, CAND1, CBX1, CBX5, CKB, CTBP1, CTBP2, DFFA, DNAJA1, DNAJC8, EHMT1, EP400, FKBP5, GATAD2A, GSTP1, HEATR3, HLTF, HMCES, HNRNPD, HSP90AA1, HSP90AB1, INTS10, LDB1, MED24, NME2, NXN, PARG, PCNP, PPP4R3B, PUS1, PUS7, QRICH1, SAE1, SBDS, SCML2, SMC1B, TBL1XR1, TOP2B, TRMT6, ZFC3H1, ZNF24, ZNF362

Column: NIHMS1543783-supplement-2.xlsx-D_-_32_Literature-Unnamed_2
Caption: or toxicity in at least one of the screened conditions (Figures 3 and 4; **Table S9A**)
Genes (32): ANP32E, ANXA1, ARIH2, BRD2, BUB3, CCAR1, CMPK1, HELLS, HIC2, HMBOX1, HMG20B, KIF4A, LRR1, LRRC41, NCAPD3, NPLOC4, PIAS2, PIN1, PMS1, POGZ, PPM1G, PSMC3IP, RTRAF, SART3, SMCHD1, TRIM24, TRIM33, UBA2, USP11, USP48, WDR4, ZNF451

Column: NIHMS1543783-supplement-2.xlsx-E_-_89_Unknown-Unnamed_2
Caption: or toxicity in at least one of the screened conditions (Figures 3 and 4; **Table S9A**)
Genes (89): ABHD14B, ACAT2, AKR1A1, AKR1B1, ANAPC7, C9orf78, CLIC1, CMTR1, COASY, CWF19L1, DDX46, DHX40, DNAAF5, DRAP1, DUS1L, DUS3L, EIF4H, FLYWCH2, FOXK1, FOXK2, GBE1, GLRX3, GPATCH11, GRHPR, GTF3C2, GTF3C4, HSPA4L, HSPA8, HTATSF1, IDI1, ILKAP, INTS12, INTS13, IRF2BP2, JADE3, KDM3B, KIF2A, KIFC1, LARP7, LGALS1, LUC7L2, MAT2B, MGA, MORC3, MTAP, NCOR2, NELFCD, NOSIP, NR2C2, NR2F2, PAPSS1, PDE12, PFN1, PHF14, PHF8, PPID, PPME1, PRCC, PSME3, PSMG1, PTGES3, RBM22, RNPEP, RPP30, RPRD1A, RPS6KA1, RPUSD2, SBNO1, SLC4A1AP, SRP14, TBCB, TCEANC2, THUMPD1, TLE3, TRMT1, TTLL12, TXNL1, WDR82, XPO5, XPOT, ZBTB39, ZKSCAN8, ZNF189, ZNF3, ZNF518B, ZNF689, ZNF768, ZNF770, ZRANB2

Column: NIHMS1543783-supplement-6.xlsx-A_-_Fork_nascent_chromatin-Unnamed_2; NIHMS1543783-supplement-8.xlsx-593_Nascent_DNA_Proteins-Table_S5_Euclidean_distances_between_proteins_enriched_on_nascent_DNA
Caption: of 593 proteins enriched on nascent DNA and 101 proteins enriched in matured chromatin (**Tables S3A**)
Genes (386): AAMP, ABCD2, ACAA1, ACSS2, AHCY, AIP, ANLN, ANXA1, APEX2, APTX, AQR, ARIH2, ASF1B, ATAD5, ATM, ATR, ATRIP, ATXN10, BAZ1B, BBX, BLM, BOLA2, BPTF, BRAT1, BRD2, BRD3, BRD4, BRIP1, BTAF1, BUB3, BUD31, C6orf58, CAND1, CASP2, CBX1, CBX2, CBX3, CBX5, CCAR1, CCN6, CCNA2, CDC45, CDC5L, CDC7, CDC73, CDK1, CDK2, CDK5, CDK6, CDK7, CDK9, CDYL, CFDP1, CHAF1A, CHAF1B, CHD1, CHD1L, CHD4, CHD8, CHEK2, CLIC1, CLIC4, CLSPN, CMTR1, COASY, COPE, COPS4, COPS5, COPS6, CSE1L, CSN2, CTBP1, CTBP2, CTR9, CUL1, CUL2, CUL3, CUL4A, CUL4B, CUL5, CUX1, CWC22, CWF19L1, DCAF1, DCUN1D5, DDB1, DDHD1, DDX23, DDX41, DDX42, DDX46, DFFA, DHX15, DHX16, DHX38, DHX40, DIS3, DMAP1, DNMT1, DSCC1, DTL, DUS1L, DUS3L, DUT, ECT2, EEFSEC, EHMT1, EHMT2, EP400, ERCC1, ERCC2, ERCC3, ERCC4, ERCC6, ESCO2, EXO1, EYA3, EYA4, FANCA, FANCG, FANCI, FBXO22, FEN1, FKBP5, FOXK1, FOXK2, FOXP1, GALK1, GCFC2, GINS3, GINS4, GLRX3, GPKOW, GRHPR, GSTP1, GTF2B, GTF2I, HAT1, HCFC1, HDAC1, HDAC2, HELLS, HIC2, HIRA, HLTF, HMCES, HNRNPD, IDI1, ILKAP, INTS10, INTS12, INTS7, INTS9, ITGAM, IWS1, JADE3, KAT2A, KDM1A, KDM3B, KIF2A, KIF4A, KIFC1, KIN, KLF16, LARP7, LDB1, LIN54, MASTL, MAT2B, MAU2, MAZ, MBD3, MCM10, MCM2, MCM3, MCM4, MCM5, MCM6, MCM7, MCM8, MCM9, MCMBP, MDN1, MED1, MED15, MED20, MED23, MED24, MLH1, MOB1B, MORC2, MORC3, MRE11, MSH2, MSH3, MSH6, MSL2, MTA1, MTA2, MTAP, MTBP, MUTYH, NACC1, NACC2, NAMPT, NASP, NBN, NCOR2, NELFA, NFIC, NME2, NOSIP, NPLOC4, NQO1, NR2C2, NSL1, NSMCE3, NSMCE4A, NUDT5, NXN, ORC2, ORC3, ORC4, ORC5, ORC6, OTUB1, PAF1, PARG, PARP1, PARP12, PARP2, PCBP1, PCLAF, PCNA, PCNP, PDE12, PDS5A, PGK1, PGP, PHC2, PHF14, PHF8, PIAS1, PIAS2, PIAS3, PIAS4, PIN1, PML, PMM2, PMS1, PNKP, POGZ, POLR3B, PPID, PPIH, PPIL2, PPIL4, PPM1G, PPME1, PRCC, PRKDC, PRMT1, PSMC3IP, PSME3, PSMG1, PUS7, RAD18, RAD21, RAD50, RAD9A, RB1, RBBP4, RBBP7, RBBP8, RBM12, RBM17, RBM22, RBM27, RBM4, RECQL5, RFC1, RFC2, RFC3, RFC4, RFC5, RFWD3, RNF20, RNF40, RPP30, RREB1, RSF1, RTF1, RTF2, SAE1, SART3, SATB1, SBDS, SBNO1, SCAF8, SCML2, SDE2, SET, SF3A1, SF3B2, SIMC1, SIN3A, SIX2, SIX4, SKP1, SLF1, SLF2, SLFN5, SLX4, SMC1A, SMC1B, SMC2, SMC3, SMC4, SMC5, SMC6, SMTN, SMU1, SPRTN, SRBD1, SRP14, SRRT, SSRP1, STAT1, SUMO2, SUPT5H, SUPT6H, SYMPK, TBCB, TBP, TCEA1, TCF20, TFAP4, THOC2, THOC6, TKT, TLE3, TLK1, TLK2, TONSL, TOP2A, TOP2B, TOP3A, TP53, TRAIP, TRIM24, TRIM28, TRMT1, TRRAP, TSEN34, TWNK, TXNL1, U2SURP, UBA1, UBE2I, UBE2M, UBE2T, UBN2, UBP1, UBQLN2, UBR5, UGDH, UHRF1, UNG, VBP1, WAPL, WDHD1, WDR4, WDR48, WDR70, WDR82, WIZ, XPO5, XPOT, XRCC1, XRCC3, XRCC5, XRCC6, ZC3H4, ZNF24, ZNF3, ZNF35
